Paper: PMC1794627
Source: Rummagene, which extracts columns of genes from supplementary tables. Genes are given as human symbols even where the study used another organism, and not in the table's order.

Column: 401_2006_Article_183.nxml--Unnamed_0
Caption: A summary of the demographic and neuropathologic findings of the **1**  Demographic and neuropathologic features of HS casesSubP1P2P3P4P5P6P7P8F1F2F3F4F5F6F7F8F9F10
Genes (10): ATP5PF, F10, F2, F3, F5, F7, F8, F9, SLC10A4, SLC10A7
